Paper: PMC11199715
Gene lists read by software from the paper's tables and supplementary files (Rummagene). Names were converted to human gene symbols, whatever the organism studied; row order is not kept.

Column: Table1.XLSX-Sheet1-Gene_Name
Genes (7): CRYGB FOXC2 FZD5 GAPDH HSF4 MIP PROX1
